Paper: PMC12711988
Source: Rummagene, which extracts columns of genes from supplementary tables. Genes are given as human symbols even where the study used another organism, and not in the table's order.

Column: 41398_2025_3721_MOESM1_ESM.xlsx-S3-Compounds_Strict_q01-Priority_Genes_Targeted
Genes (7): MAP4K5, BDNF, ALDOA, OPRM1, SST, LSM6, COL6A2

Column: 41398_2025_3721_MOESM1_ESM.xlsx-S4-Compounds_Strict_q01_net-Priority_Genes_Targeted
Genes (17): ERBB3, DRD2, LSM6, LTK, ALDOA, SST, GUCY1B1, GCLM, TEC, BDNF, PTPN12, SLCO1B1, LIG1, OPRM1, CKMT2, PKM, COL6A2

Column: 41398_2025_3721_MOESM1_ESM.xlsx-S5-Compounds_Hybrid_net_1-Priority_Genes_Targeted
Genes (21): DRD2, TEC, P4HTM, LSM6, RPL35, GUCY1B1, LIG1, ERBB3, PDE6H, LTK, SCN2A, CKMT2, BDNF, OPRM1, GCLM, PCSK9, SST, SLCO1B1, PKM, COL6A2, PTPN12

Column: 41398_2025_3721_MOESM1_ESM.xlsx-S6-Compounds_Signif_q05_net-Priority_Genes_Targeted
Genes (59): PLAT, GGPS1, FGF2, ERBB3, DRD2, SST, MT-ND1, XPO1, APEX1, PROS1, DPP8, ROCK1, IDE, PLK4, SNAP25, GRIA1, MDH2, ANXA2, P4HTM, CKMT2, CACNB1, TSPO, RAF1, SLCO1B1, PTGS2, S1PR3, ITGB3, PPAT, PKM, LIG1, ACOX1, PRKAB2, FABP3, COX5A, SCN2A, HCRTR2, OPRM1, LTK, DARS1, SCN1A, PRKCZ, SLCO4C1, FADS1, BCAT1, DAGLB, MCCC2, POLE4, MALT1, VWF, RHO, TEC, CYP26B1, HTR1B, CDK2, BDNF, NPM1, RORA, CLK4, GUCY1B1

Column: 41398_2025_3721_MOESM1_ESM.xlsx-S7-_31_Compounds_S4_filtered-Priority_Genes_Targeted
Genes (9): GUCY1B1, SST, TEC, SLCO1B1, BDNF, LIG1, ERBB3, CKMT2, LTK
